Gene lists read by software from the paper's tables and supplementary files (Rummagene). Names were converted to human gene symbols, whatever the organism studied; row order is not kept.

Genes (15): ABCA5, ALDH7A1, BRCA2, CHD7, FKBP5, ITGA6, LIFR, LRRTM2, MT1X, NEFL, PCDHB12, PCDHB8, PRKAA2, TIMP4, XRCC2
Column: v1.xml-Table_1-Gene

Paper: PMC5143186
